Gene lists read by software from the paper's tables and supplementary files (Rummagene). Names were converted to human gene symbols, whatever the organism studied; row order is not kept.

Genes (12): CD19 CD4 CD44 CD69 IL10 IL17A IL2 IL4 IL5 IL6 PTPRC SELL
Column: ijms-21-00170.nxml--Target
Caption: single cell mass cytometry was performed with 24 antibodies in one single tube (see **Table 1**)  The list of the antibodies used for mass cytometryGr-1 (Ly6C/Ly6G)CD11cCD69CD45CD11bCD19CD25CD3eTER-119CD62LCD8aTCRβNK1.1CD44CD4B220IFN-γIL-2IL-4IL-5IL-6IL-10IL-17ATNFα

Paper: PMC6982301
